Gene lists read by software from the paper's tables and supplementary files (Rummagene). Names were converted to human gene symbols, whatever the organism studied; row order is not kept.

Genes (28): ABHD10, APEX2, BACH1, BSG, COPS2, COPS3, COPS4, COPS5, COPS6, COPS7B, COPS8, CUL1, DDX24, DDX47, GIGYF2, GPS1, HMMR, IGHMBP2, KIF2C, POLR1A, PSMC6, PUM1, RBX1, SKP1, SLC4A1AP, SMC5, USP7, XPOT
Column: 13045_2023_1400_MOESM7_ESM.xlsx-overlapping-FBXO22_interacting_proteins_Page_3_overlapping_proteins_in_two_repeated_experiments_28
Caption: of the COP9 signalosome complex (CSN), an essential regulator of the ubiquitin conjugation pathway [3**7**]  Additional file 7. Table S2. Mass spectrometry data

Genes (18): APEX2, BACH1, COPS4, COPS5, COPS6, COPS7B, COPS8, CSN2, CSN3, CUL1, DDX24, DDX47, HMMR, KIF2C, PUM1, RBX1, SMC5, XPOT
Column: 13045_2023_1400_MOESM7_ESM.xlsx-overlapping-Unnamed_1
Caption: of the COP9 signalosome complex (CSN), an essential regulator of the ubiquitin conjugation pathway [3**7**]  Additional file 7. Table S2. Mass spectrometry data

Paper: PMC9922468
